Source: Rummagene, which extracts columns of genes from supplementary tables. Genes are given as human symbols even where the study used another organism, and not in the table's order.

Genes (748): VWA7, CRHR2, SORCS3, ADCY9, RNF220, PXDN, NCALD, FMNL1, RPP21, VASN, RNF32, FRMD4B, SETD4, UMPS, ACTR3, TTC32, CHN2, DAB2IP, FLNB, CDT1, SH3BP4, ANKRD23, FGFR1, MCAT, C1QTNF9, NUAK1, XKR4, FIGNL1, SFRP5, TMBIM6, SLC4A8, SFXN2, SGMS1, AS3MT, CCDC74A, ACTN1, TWIST2, OTUB1, SPRED2, DLG1, TMEM121B, PARD3, OPALIN, IFNGR2, SLCO5A1, SYNM, HK2, SLC7A1, NFIX, SLC41A3, EGLN3, SLIT1, MYOM2, EXT1, ATP2B2, PLCL2, FMN2, KTI12, FTO, SLC25A33, SNX9, HSPB9, PIP5K1B, INPP4A, KCNQ3, CDHR3, BEGAIN, SORBS1, RIN3, SFRP1, SALL3, LRP4, TMEM72, CRHR1, NEU4, BCAR1, GRHL2, DNASE1L3, RARB, WWTR1, ASB18, MYBPH, SEL1L, GAL, WIPI1, ADAMTS9, KCTD16, PLEKHG4, PLEKHA6, PTPN21, SIPA1, GPHN, COQ7, KMT2D, ANKRD46, SLC15A1, SH3PXD2A, TCF7L2, PAXIP1, SMARCAL1, CLDN14, TUBA8, NFE2, BCL6, POLI, SACK1A, SSPN, DEXI, HSFY2, NID2, SMARCA2, OPN4, MYO18A, DHCR24, GREB1, ADGRL1, SDC3, TOB1, LAMC1, ITPRIP, RPN1, ACKR3, GP1BB, DPF3, TSPAN3, DLGAP3, SLC25A1, PRMT7, GATD1, BCAR3, OTULIN, ITPR2, ALPK3, SLC25A13, MCPH1, MRAP, KCNJ15, SP7, IQSEC1, SFTPB, MAP2K5, ZFPM1, GSE1, VSTM4, FAM178B, SVIL, PDK2, ASAP1, MAP3K12, CBX8, TIMCC, HGSNAT, VPS8, THAP1, PREX1, ADCY8, PITX1, SACS, HIF1AN, GRIN2A, DLGAP2, GTPBP4, PTGDR2, WDR25, FAR2, HAS3, PMEPA1, TBX1, LEMD2, LBX1, WBP1L, ABCC4, DYNLRB2, RAB11FIP5, BDH1, FAT1, THPO, PRRT3, MGLL, HJURP, AEBP2, HOPX, IL34, SRGAP3, GOT1, CDRT4, SALL1, RASD1, CYP46A1, FOSL2, TLX2, KLF5, SPATS2L, PPP2R5C, MYO10, FGFR2, MACF1, ESRRG, SCAF1, MYRF, CDH24, FMOD, SLC16A12, ZBTB40, ARID1B, SYNPO, PLEKHH1, PRIMA1, SDK2, SOX6, RASGEF1A, JADE1, LMNTD1, CBFA2T3, PCNX1, ECEL1, WFIKKN2, COBLL1, HDAC4, EBF2, SOX7, KCTD3, LDB3, SCYL1, CROCC, WNT3A, ARK2C, ROBO1, GSG1L, MICAL2, RPAP3, GOLGA7B, RTN1, TPM1, CHST4, INCENP, CORO1C, CTTNBP2, ST8SIA5, PRDM6, ME2, FLRT1, LRTM2, PLCG2, ROCK2, PRMT8, PINX1, SNX10, ARID5B, TLNRD1, ING1, NDRG1, ISX, LOXL4, CBLB, SIM2, CNR2, NUP210, SLC38A1, HMBOX1, KRABD3, LARP1, GATA2, MAF, ATXN7L1, IL1R1, TBC1D16, DEPTOR, FAM43A, MYO1E, BCL2L14, SLC6A6, MINDY4, BID, PROB1, CDC42EP4, SLC22A12, TSC22D1, PARP1, EGFLAM, CNTNAP4, TATDN2, ADCY4, LAG3, MAPT, LY86, CLDN5, HS1BP3, SGK1, ODC1, MUSTN1, ARHGAP31, PMP22, DLK1, STRN4, SLC25A28, SCARA3, SLC1A3, ERCC4, TRPV4, ADORA1, NAP1L4, ETS1, ADAMTS18, WNT7A, ETV6, SIPA1L2, CLIC6, SLC19A3, G2E3, VAV3, MAGI1, TACC1, ANXA11, N4BP1, SFXN5, IGLL1, RCOR1, FOXQ1, DAGLA, PEX2, STON2, COL23A1, PHTF2, DAP, ETNK2, PWWP2B, KANK1, GATA6, PTPRN2, PLCD3, DRC11, COL4A3, ATOH8, ADCY3, NEFH, PLEKHA5, TMEM132A, FZD7, NRXN2, TRIB1, HDAC9, LPIN1, CHGA, LIFR, GPR132, ASNS, PYROXD2, XXYLT1, NKX2-3, PEBP4, POLR3K, GRID1, CBX2, LGALSL, ZSWIM6, TNKS2, AMBP, CERK, GPR84, CALCR, DENND2A, TAF2, GNA14, BACH1, NT5C2, EFNB2, HUNK, MICALL2, BLNK, HIPK2, MON1B, NFE2L3, AXIN2, ARSG, EMID1, PRKCA, CUEDC2, FAM180A, DNAH17, PNOC, EIF4E3, LIMK2, HS6ST1, TBC1D4, SLC28A1, DPCD, KCNA6, SLC6A11, ANK3, ANGPTL2, PHYKPL, YWHAQ, HIC2, CDH15, GPR62, MRPL33, HSPG2, VGLL4, UBE2V1, PGF, CEBPE, SMYD2, CTU2, CCNK, MYT1L, ISCA2, ZC3HAV1, SNTB1, KRT1, BOK, LIN28A, GLDC, SMIM1, CASKIN1, TTC8, GYPC, OSBPL1A, SLC26A3, TEAD4, F7, DYSF, LRGUK, MYO15A, ANKRD53, XPNPEP1, GLRX5, PCP4, NFATC2, PROK2, SLC35G1, CASZ1, FECH, CAPZA3, OXR1, B4GALNT3, IER2, PODXL, FOXO1, TACR1, NR5A2, MITF, KIF26A, ALPG, DOCK4, LIPG, KLHDC4, TEAD1, PHYHIP, SLCO3A1, ITGB1, PPP1R9A, ADAM23, GPC1, LRIG1, GNG13, RIMS2, PTPN1, KLF10, SOCS1, DLG5, FBLN2, BMS1, TACC2, TBPL1, VDAC3, GPHB5, NPAS2, EFNA4, DSG2, GPT2, TRIM11, SLC38A8, GPR137, CLMN, CNTNAP2, SYNJ2, MPHOSPH6, CACNA2D4, FZD6, RAI1, CLEC2L, TIAM1, TRIM8, ZDHHC7, MAMDC2, HDAC7, IRF8, TMEM125, APBA1, METTL21A, SAMD4A, MED13L, MIMS1, RCAN1, ABTB1, JAZF1, EGR3, ATP11A, CHD6, FOXK2, NDUFA10, SERPINE2, LRRC4C, GSC, SAP30L, HSBP1, SERTAD2, RTN4R, SMAD2, CYP26A1, DRC8, TENM3, VIPR2, CIBAR2, SYT13, GATA4, NBAS, ARHGEF7, ITPR3, MGAT1, CTSL, CEP170B, WWC1, NAPG, CFAP58, MICAL3, CCDC110, SLC6A1, ELAC2, NR1I2, NCOR2, EXTL3, SLC1A1, TMEM191C, REV1, SPACA7, KCNK10, SREBF1, CCL28, PRDM15, NPY, CACNB4, IDH3A, SNX29, MCF2L, SGSH, ABR, IRAK2, TENT5C, CAMKK2, SFI1, SEC61B, COL4A4, OTULINL, RGS6, NDUFA9, OLIG2, GJC2, GADL1, KAZALD1, PAX2, FOXP1, ZMYND8, ITGB4, CACNA1C, MTSS2, MAP3K9, MTERF4, KLHL38, CDH5, WNT2, ENGASE, WDR59, PRKCH, PLCE1, CYP26B1, P3H2, GRB10, BASP1, RREB1, FGF8, LYL1, CASR, CSMD1, SHISA9, SH3RF1, RAPGEF5, TSPAN9, H1-8, LIG4, PIGZ, CPA1, SEMA4D, CXXC5, B3GALT5, TCIRG1, CMIP, LSM3, SCLY, IQUB, EPHB1, TEX29, RBFOX3, AKAP6, SYNJ1, DNAH2, BCL11B, CFAP100, RNASEH2C, TFCP2L1, ATP6V0A4, CILP2, PIGH, RUNX1, PRTG, PGBD5, NFKBIZ, LDHD, NALF1, TSPAN11, NT5C3A, GOLPH3, ARVCF, ATP8B1, BATF, OPA1, GGA2, MEIS1, SMARCD1, SARAF, AMN, LIF, ODF1, ZMIZ1, SCN8A, SOCS3, CLNK, DUSP4, TCF25, SPRTN, KIF1A, MAP1LC3B, WWOX, MTMR14, COL17A1, AQP1, EPHB3, DHX35, PLXNA1, TLX1, ZBTB18, IL17C, HS2ST1, PRUNE2, ZKSCAN2, EIPR1, TLE3, LMOD3, DACT2, EPAS1, TMEM121, CDK8, ESRP2, JAM3, IRF2BPL, JAG2, LDLRAP1, TMEM229B, KCP, NXPH1, GASK1B, LMNB1, ATG7, PLPP3, PDE6A, NPC1, CIMAP1C, BANP, GJB6, NUBPL, TMEM38B, PPL, SPTB, KIAA1217, COPS8, PEX5, FOXL1, IPO5, AP1M1, LRRTM2, TAMM41, ZFAT, SEC22A, SEMA5B, YWHAZ, LLGL2, CDCA2, INF2, FIGLA, SYNE3, TJP2, ZFYVE1, TMEM179, RAPGEF3, CDK18, CEMIP2, BCDIN3D, KCNK5, TBK1, DCTD, ST3GAL1, OSBPL3, DACT1, CARHSP1, ANO4, MMP15, THADA, HMGB2, GLUL, SPATA13, ITGA9, EPHX1, ATP5PO, CARMIL3, PITX2, RYBP, PROX1, CYRIB, ASMT, SIAH1, NFE2L2, ATOH1, ST6GALNAC3, COA8, PSAT1, DST, SPRY2, SRXN1, YY1, CRPPA, LIMD1, FIGNL2, SYCE1L, SMIM3, DMRT1, ADCYAP1R1, LAMB2
Column: supp_29.12.1239_Table_S4.xlsx-Gata6_vs_O4_S2_Nanog_K4_Esrrb-Unnamed_2
Caption: Supplemental Material

Genes (437): ITPR2, XXYLT1, ARID5B, MAP2K5, SACK1A, MICAL2, PRDM6, GOT1, MGLL, SVIL, CSMD1, SFXN5, SPTB, ADORA1, THADA, IQSEC1, TEAD4, VPS8, GPR132, ETV6, PROX1, RIMS2, CHN2, CUEDC2, PRUNE2, CRPPA, ZBTB40, MITF, MCPH1, RIN3, NCALD, GYPC, SGK1, PAX2, MMP15, DUSP4, SMARCA2, ODC1, DNASE1L3, PLEKHA5, SLC38A8, IRAK2, VWA7, SLC15A1, CNTNAP2, BACH1, BMS1, PLEKHH1, FGFR2, CHGA, PMEPA1, ADCYAP1R1, TMEM72, KCNJ15, IPO5, TEX29, PREX1, ENGASE, CDH5, EFNB2, LARP1, DACT2, EGLN3, RREB1, PARD3, LIMK2, BCL11B, LIN28A, GRIN2A, ZFPM1, GADL1, LDLRAP1, ST3GAL1, GPHN, BLNK, EPHB1, OXR1, TMEM38B, SNTB1, NUP210, HOPX, ATP8B1, COA8, PLCL2, SORCS3, PEBP4, DAB2IP, SDC3, ADCY9, FZD6, SMIM1, SH3BP4, ITPR3, ITPRIP, NFIX, FAM178B, DEPTOR, PDE6A, CTSL, MYO18A, ST6GALNAC3, RTN1, SLC28A1, GREB1, ERCC4, VAV3, NR5A2, DENND2A, ATOH8, MEIS1, PLCG2, SALL1, SIPA1L2, TFCP2L1, OSBPL1A, FIGNL1, CACNB4, TOB1, APBA1, AKAP6, SLCO3A1, EXT1, RNF220, TJP2, TBK1, ATP2B2, RCOR1, SYNPO, NFATC2, SFXN2, DST, SLC1A3, DSG2, ESRRG, MAGI1, ADCY8, PLPP3, WWC1, HS6ST1, AS3MT, LPIN1, SPATS2L, CMIP, SNX29, CBX2, LMNB1, BASP1, SH3RF1, MYT1L, TMEM229B, PRMT8, EFNA4, ABCC4, ST8SIA5, SDK2, ZMYND8, ISX, KLHL38, ROBO1, XPNPEP1, CHD6, ME2, RCAN1, OTUB1, DAP, NFE2L2, TSC22D1, RBFOX3, PTPN1, ITGB4, LDB3, INF2, AXIN2, PODXL, GLUL, ZFYVE1, DHCR24, ABR, HIPK2, FLNB, AEBP2, PAXIP1, MICAL3, CDH15, RUNX1, MAP3K9, OPA1, SOX6, DYNLRB2, PPP2R5C, FTO, CLMN, STON2, NUAK1, HDAC9, SLIT1, LMNTD1, CPA1, PTPRN2, B4GALNT3, BOK, TRIB1, CYP26A1, IL34, KIAA1217, CDK8, SLC7A1, EBF2, DLGAP3, TACC2, REV1, SMAD2, CBFA2T3, RARB, NT5C2, HSPG2, SLC1A1, CEBPE, N4BP1, HS1BP3, SYNE3, LRP4, MRAP, NCOR2, ANXA11, LAMB2, SERTAD2, KCNK5, GRID1, SGMS1, IFNGR2, TIAM1, MED13L, ZFAT, SMYD2, CBLB, PIP5K1B, G2E3, SLC6A6, ALPK3, HMBOX1, SLC26A3, PLCE1, YWHAQ, SH3PXD2A, GATA2, NPAS2, TAMM41, LIF, PRKCA, LIFR, DLGAP2, PITX2, RPAP3, IRF8, GATA6, GLRX5, FOXL1, SFRP1, BATF, NUBPL, ZKSCAN2, KCTD16, ADAMTS18, GSC, ADAMTS9, SYNJ1, ANKRD46, SLC25A33, LY86, FOXP1, TCF7L2, FRMD4B, GATA4, SOX7, FAM180A, KANK1, SPACA7, DRC8, TTC32, TTC8, CEP170B, JAM3, OSBPL3, ADAM23, MYO1E, CDT1, SLC25A13, CBX8, EGFLAM, ATP6V0A4, CASR, LBX1, SNX10, NT5C3A, SSPN, EXTL3, PCP4, CNTNAP4, SFTPB, MYO10, FOSL2, DMRT1, ANK3, WBP1L, HJURP, SYT13, MPHOSPH6, PPP1R9A, ATXN7L1, DRC11, CNR2, NID2, NDUFA10, KLF5, TPM1, WNT3A, CDCA2, MAMDC2, GLDC, LEMD2, SOCS3, NKX2-3, SPRED2, HIC2, CASZ1, DHX35, ITGA9, FOXK2, SFRP5, EPHB3, TLE3, IER2, SCN8A, FBLN2, AP1M1, PGBD5, SP7, SLC6A1, KCNA6, NEU4, RYBP, TSPAN9, MYOM2, HIF1AN, SEMA5B, RGS6, HK2, SACS, KCTD3, MACF1, COL4A3, SCARA3, RAB11FIP5, NDUFA9, EPHX1, PLCD3, CARMIL3, DLG1, NR1I2, RAPGEF5, PNOC, GPT2, SNX9, DNAH17, COBLL1, DNAH2, DPF3, WNT2, MAPT, ROCK2, COL23A1, PLEKHA6, HS2ST1, TENT5C, PRRT3, ACTN1, CLDN14, ZMIZ1, GSG1L, NRXN2, PTPN21, SHISA9, HUNK, THAP1, GSE1, ZSWIM6, ACTR3, WWTR1, NFE2, SRGAP3, BCAR1, FAR2, MAP1LC3B, GASK1B, ASNS, SLC38A1, GRB10, PCNX1, SRXN1, LYL1, PRKCH, BCAR3, SLCO5A1, CORO1C, SORBS1, SAMD4A, LLGL2, CYRIB, NDRG1, PWWP2B, GOLGA7B, FAT1, PHTF2, DOCK4, HDAC4, ANKRD53, ARID1B, FOXO1, DLK1, PTGDR2, LRIG1, LAMC1, ETS1, PSAT1, TENM3, CLNK, FMN2, SPRY2, FGFR1, EPAS1, SLC4A8, GGA2, VGLL4, ARK2C, TEAD1, SLC35G1
Column: supp_29.12.1239_Table_S4.xlsx-Gata6_vs_O4_S2_Nanog_K4_Esrrb-Unnamed_4
Caption: Supplemental Material

Genes (1006): NRSN1, FYB1, CTBP2, UBE4B, SHB, SPRED2, NOS1AP, GCNT2, SLC25A43, CRADD, SYK, NME7, RIPK2, RRAS2, ZFYVE27, KCTD16, RPS6KA5, TBC1D9, TSR2, GAB1, RALGAPA2, PRF1, GPATCH1, PSAP, PRMT8, AKAP12, B3GNT7, PANK3, BRD2, HMGXB4, PARD6B, GNA15, ARL4D, TMEM132C, MEIS1, LRP1B, CCDC88A, CDH6, CITED4, GALNT17, AP3B2, GRIK4, KIRREL3, CALM2, POU5F1, THRA, ZNRF2, RFX4, DOCK2, PSAT1, ARK2C, PRUNE2, SLC25A36, RIF1, PLPP4, MYOF, APOD, CNTN1, SCHIP1, STX16, TGFBR3, CDC42EP3, PTPRG, POMP, GOT1, CLMN, CEP250, DYNLRB2, USP10, ENPP3, NEUROD4, CHN2, CDK6, USH2A, RLF, RDM1, HDAC9, PRKCB, SORCS3, SMG7, EZR, WAPL, ULK4, SIK1, PFKFB3, SEMA4B, SLCO5A1, PDE4D, FOXN3, TLE3, ADGRL3, GALNT7, XTBD1, MAPKAP1, PLEKHA4, SPATA1, ZBTB20, ZBTB7B, NCOA1, LMO2, DMD, PLIN2, TPD52, GRIK3, NANOG, PRDM14, PKN2, XPNPEP1, LMTK2, CDKAL1, AFF1, RNF220, SP1, TRAM2, RLIM, HRH2, KLHL29, AHDC1, COL15A1, SERTAD2, KIF26B, EED, BTN2A2, PCYT1B, RAI14, SNTB2, SERBP1, MYO18A, RBP7, RBM27, HOXA1, HMGCR, KLHL2, ARID1B, NCOA7, RYR2, CTNNA1, MEX3B, STAC, NCAM2, KMT5B, PEG3, UTRN, GTF3C6, ALK, ZMYND8, NEK6, ANPEP, NSMCE2, SP3, RIT2, FRMD8, ZKSCAN2, POLR1D, UBXN8, WWC2, TNRC6B, NDUFA9, IL6ST, NPAS3, GGTA1, MMP19, AKAP6, PECR, TJP2, MARK3, LCP1, SAMD7, SLAIN2, SGMS1, CAPNS1, SLC13A2, NTM, MPHOSPH6, RORA, CRH, AMBRA1, TMPRSS11E, SMAD7, MXI1, PREP, FGFR2, LGR5, KDM7A, PLCG2, SLC10A7, MOK, SYT1, VANGL1, KY, HTR3A, PALM2AKAP2, KIFC3, WDR41, NAV2, TRIM71, PGAP1, ABRA, SAXO6, AGPAT3, EIF4EBP1, EEFSEC, ID3, FOXP1, DPP6, ADGRL2, ZMIZ1, KCTD3, TRPS1, KIF2C, ANO6, CENPP, THEMIS, F2R, ESRRB, XPO6, GLI2, SYT6, HNRNPR, PYCR2, ZBTB40, CDH4, CASR, SKAP1, MCTP2, SCUBE2, RABL3, SINHCAF, FOXJ2, ST6GALNAC3, MMP9, RFLNA, ENAH, PDHB, COBL, SIK3, TNKS, ACOT11, TENT5C, BRD4, MTDH, CCDC6, MUL1, ADD3, LEFTY1, DSCAML1, CXCL14, FRMPD1, SLC1A3, CDK5R2, TRIM24, C1QL2, SALL1, CDK8, CRTAC1, RANBP17, RUNX1T1, CDC42EP5, VAMP1, BRD1, TPP2, PPP1R12A, HSD17B3, CAPN11, PLEKHM3, ZFPM1, SCD5, ZMYM3, CCND1, VTI1A, MMP20, KDM3A, DDX47, SAMD4A, ASTN2, TRIM33, TBC1D8, TM9SF4, PFKFB4, INPP4B, PHLPP1, TCF7L1, SUZ12, HIC2, ZNF568, FOXK1, SLC35B4, ETNK1, ZYG11B, PRPS1, SH3PXD2A, PHC1, GRP, TSHZ2, IFITM1, PREX1, FOXI3, GPC5, TNIK, MGAT5B, RXRA, DAB2IP, DUSP4, MYO10, SORCS1, PIK3R1, IQGAP1, NDUFA10, CADM1, SERP2, MICAL1, STING1, LY6E, THSD4, NAV1, CNPY1, FAT1, NHLH2, EHMT1, ARRDC3, KLHL25, CFDP1, DCBLD1, WDFY3, KLHL5, EIF4G3, RERE, HIPK2, MKRN1, CACNA1D, RPS6KA1, ESYT3, GADD45A, REEP3, NRP2, RACK1, MEIS2, ALPL, WIPI2, HAND2, PTPRK, SLC35F1, CTNND1, ALDH1L2, MTA3, ZSCAN10, MAGI2, KIF21A, TTC7B, RBPMS, KLF4, SHF, SPOCK2, CDH1, GLRX5, CYBRD1, GATA1, ELL2, ATP2B2, RAD54L2, CSNK1E, KLF13, STAG1, DSCAM, KLF3, EXT1, ZFHX3, PPM1A, LEFTY2, SLC33A1, ETV5, SPINK2, IGF1R, STXBP1, SEMA6D, ITGA9, CYFIP2, KDM2A, FNBP1, AAK1, ARMC3, LIMA1, CEP68, IPO11, SLC44A3, POLR3B, PACRG, FGF4, DCP1A, KIFAP3, TMEM212, ACTR3, NRXN1, SORBS1, SLC12A2, SPNS3, AOAH, TBL1X, C1GALT1, SLC28A2, GRB10, IPO7, CUEDC1, STK32B, NEURL3, STARD13, CAP2, RICTOR, RAB33B, WNT5B, ID2, CLSTN2, LPIN1, RPTOR, WWTR1, ESRRA, SHISA6, TEAD1, NPAS2, MSI2, MDFI, TTLL11, SLC5A11, LIF, PLXDC1, FAM78B, TRAP1, ATP1A2, EPHA2, RPS6KB1, PAWR, PLSCR1, CD83, PIK3AP1, CSNK2A2, SPRY2, SLAMF9, DIP2C, PAM, YLPM1, THUMPD3, ARIH1, SLC39A10, SLC46A3, BECN1, AGPS, OGT, ZSCAN22, DLGAP2, TMEM107, ASNS, FILIP1L, HMGN2, LEKR1, MAP4K4, PMAIP1, NAF1, GIGYF2, SMARCA2, FOXB1, NCKAP5, FBLIM1, TANC1, NRIP1, ZBTB34, GABRP, TRIP12, ABLIM2, STMN1, CALM1, UBAC2, RPH3AL, KCNK5, SDK1, ZC3HAV1L, SPON1, SGIP1, ZBTB44, LRIG1, NELL1, GPA33, PRKCI, TLN2, DEPDC5, CYRIB, SLC28A1, HOXB13, RAPGEF5, MAPT, B3GALT4, INTS4, PCDHGA6, ITGB3, SASH1, PAFAH1B1, PRKAG2, NPL, SRGAP3, ZBTB43, NEUROG1, LRIG3, CDH13, ARHGEF3, ADNP2, FHL2, PTPRN2, SBK1, N4BP2, CLEC16A, NCAM1, KCNMA1, FRMD4B, OGA, CDKN2AIP, MITF, NCOR2, CEP55, UFC1, NINJ2, DUSP12, LIFR, DYNC1I2, SGK1, PKNOX1, CPT1A, G3BP2, SFMBT2, LANCL1, KLF5, SOX13, SGCE, HGD, HS6ST1, SPATA18, TMEM108, ADGRV1, EBF2, MTHFD1, FAM161A, PTMA, TLE4, UGGT1, ABCC9, ARMC9, NALCN, TET3, CMKLR2, MRAS, LMNA, ADCY9, ALMS1, LPP, RYBP, PIK3R5, BASP1, HSPB8, ADCY5, NIBAN2, GSE1, SLC2A3, JARID2, EPHB2, GK5, MEGF11, ZFP42, CHCHD5, CACNG7, L1TD1, RPP25, AUTS2, SUV39H1, IMMP2L, SP7, MCC, ABTB3, CTNNA2, DTNB, ZBTB16, TGIF1, NDUFS3, FBXO15, RBM17, PHC2, TOP1, PTK2, CCT7, RUFY1, EPHA4, ETV6, REST, ARHGAP25, DNAJC3, HPCAL1, FLT1, LSAMP, PPP1R9A, ATXN10, DTNA, SLC18A1, SOX9, RSPO3, TMEM132D, CXADR, DENND2C, PARD3, EYA1, LRFN2, SLC25A46, SEMA5B, SNX1, CLASP1, COL18A1, CDC14A, PARD3B, FAM124B, KLF8, GINS3, PLCL2, CHD6, BLNK, MLXIP, TMPO, PPA1, UTF1, NUF2, HK2, TNRC18, CDH5, MYO18B, IPO8, LRRN2, CCN2, TGFA, AP1AR, CKS2, BIRC6, DENND4C, DLL1, ARHGAP5, NFAT5, TRAK1, PRDM1, CD9, PURA, AEBP2, CASQ2, SLC38A1, PRKAR2A, DHRS7, ENOX1, THADA, CCDC93, F2RL1, CUX1, RALGPS2, FAM167A, FOXO1, FSTL4, MTTP, RAB12, IGSF21, LRRC38, PTPRJ, IL17RD, ZFYVE1, TJP1, NCOA3, PDE8A, DLK1, PLPP3, TCP11L2, LOXL1, PARP14, CDKL4, CASP3, ACSL3, APBA2, ABCA4, CAMTA1, DCLK2, TRAPPC6B, PITPNM2, DENND5B, PLA1A, MYBL2, KDM2B, USP12, PIGL, CPNE5, MFAP5, COMMD7, PTGES, ERC2, PIM2, ALKBH3, QPRT, MUCL3, ATP6V1C1, SYNGR1, PTCD2, ZIC1, PREX2, PRELID2, PRKCA, MMRN1, TET2, MRPS23, GPT2, SMTNL2, OBI1, BCAS2, SORCS2, GJA1, CSRP1, ASS1, RAB3GAP2, CADPS2, IRAK3, DOK5, SESN3, MGST2, SRRM4, CDYL, ST6GAL1, CHD9, RTL6, RXRG, ALG13, SATB2, ANO10, CTNND2, HSP90AA1, SSBP3, ABCD3, HIVEP2, TMEM131, AMPD1, TTC39B, SULF2, NFATC2IP, DIDO1, CBFA2T2, KIAA1217, SIX1, ATP1A1, ALDH7A1, EXOC6, USP24, AP3B1, NUDT3, GPC6, LARP1, MYO3B, PLCB1, COX10, MACF1, P4HA2, NKAIN1, ADRA2A, PDCD10, RAPGEF1, RABGAP1L, GLOD5, CNTNAP4, PRDM10, MAX, TACC2, DNAJC11, CCND3, GSC, TMEM14A, HORMAD2, E2F2, SFRP2, RHPN2, TNFRSF19, PCDHGA12, TIMP3, SLC25A33, TMEM220, FHOD3, ENTHD1, ADGRD1, MAGI1, PMFBP1, NR1H4, PTPN3, TSC22D1, RFX7, ATP23, PAXIP1, GADD45G, NMNAT2, OSBPL8, CYRIA, PCSK6, CRYZ, ARHGAP26, TTC8, FRMD4A, PRICKLE1, TMCO4, HNRNPU, MAMDC2, DGKG, CSRNP3, TRAF3, SHROOM3, PRICKLE2, SIRPA, JAK2, SLC39A14, MAP4K3, UPP1, EPN2, OOEP, XPNPEP2, CDH8, GNPDA1, HECW2, GRAMD1B, CRB2, TEC, MKNK1, SEC14L1, MTCH2, SLC4A1, BRCA1, SATB1, STIM1, CCKAR, MSX2, MRPL1, ITGA6, YWHAH, HUNK, MAML2, PUS10, PARP16, EGF, PTGFRN, SLC24A2, GNB1L, CREB3L2, CASZ1, TBXAS1, ABCA1, COL13A1, UTP14C, IRGC, LY86, RBX1, LGR4, ZDHHC17, AXIN2, ABL1, EYA4, PPM1D, ADAMTS8, RRN3, SP8, KCNA6, TMC7, NPSR1, DYNLL2, USPL1, UBE2G1, PDGFRA, SLC7A7, ECT2, TOP3A, ZFP36L1, INPP5F, PPP1R15A, B3GNT2, OPA1, KLF9, ST8SIA1, INSIG2, CHKA, PUM1, QRFPR, MREG, ZBTB7C, GFI1B, CPEB4, SMYD3, MYCN, INPP5A, ANKS1B, TBX3, UGT2A3, GABBR2, PIM1, IFT57, RNF111, KIF16B, MACROD2, PLEKHG1, NKX6-2, CYP19A1, ARID1A, PAX8, DLGAP4, IGF2BP2, ATP1B1, CLCN6, DMRT2, SCAP, SESTD1, PLBD1, FMNL3, TNRC6A, MMAA, DENND2B, CACHD1, TRIO, ABR, NDFIP1, RALB, PDPN, ACSS1, ABCC4, SPRED1, GLIPR2, ABCB5, L3MBTL3, NFIB, TCF7, NEUROD2, PDE1A, SLC29A1, EPHB1, SULF1, DARS1, EBF1, ATP10A, GJC1, STK3, CADPS, PKNOX2, IER2, NID2, SLC6A15, RNF19B, YPEL5, PTCH1, SIPA1L1, NNMT, CTNNA3, F11R, LRRC1, SLC9A9, ZBTB45, MPPED2, SPP1, NTN1, VPS13D, ATF1, CACNA2D3, RBPJ, PSMB7, PROKR1, ROBO1, PSMB2, CDYL2, CHST3, TYRO3, DSE, HAL, EPS15L1, DLGAP3, RTN4, MORC1, GRAMD2B, CLDN4, HS6ST2, EFHD1, PDE6H, RBMS3, AP1M1, LYPD4, MYO5B, TNFRSF21, PTPRD, PDGFD, LGI1, SESN1, MMP2, SLC2A1, CLTC, RHOF, ARID5B, CMKLR1, GATA2, EEA1, ODC1, MTUS2, DNTT, PLEKHF2, CGNL1, IGF2BP1, HYCC2, ATF7IP, CRYBG3, GNB1
Column: supp_29.12.1239_Table_S4.xlsx-Gata6_vs_O4_S2_Nanog_K4_Esrrb-Unnamed_6
Caption: Supplemental Material

Genes (1232): MAMDC2, WWTR1, PAK5, SRGAP3, NPSR1, SBK1, FTH1, CLSTN2, MMRN1, NINJ2, EEPD1, TRAF3, FLI1, AP3B1, FAM78B, ACTR2, PLSCR1, CCKAR, COBL, CYTH2, KCTD16, PCBP3, ATP8A2, ATP23, UTRN, PSMB7, IL6ST, PFDN1, TRIM25, SPRY1, LAMC1, MAML2, PAX1, ABCB5, CLGN, PRPS1, PDE7A, TNRC6A, SLC12A7, PLA1A, NR0B1, ETS1, PCYT1B, IFITM1, CNTN4, CCDC117, HS3ST5, RSPO3, ZNRF3, POU5F1, LSAMP, IGF1R, OPRL1, DSCAM, GOLGA5, RUFY1, ANKFN1, ASTN2, SIK2, TGFBR3, CRTAC1, LIFR, SIPA1L2, CYRIA, EYA4, AKAP12, SDK1, TMPRSS11E, DDC, PRKCB, SYT6, TMEM51, ARHGAP26, LRRC30, PIGL, PLB1, ASNS, RBPMS, NRP2, SAMD4A, BICD1, PRKCI, CYRIB, AFDN, KRTAP9-9, TIFAB, RAD21, PLPP3, LAMA4, LPAR1, RNF220, KIF18A, TCF7L2, PLCL2, BIRC6, SYT1, BANK1, KCNS3, NRIP1, PBX1, LRRN2, CFAP20, TTC7B, CHEK2, EYA1, RAPGEF2, EEF2K, PLCB1, HK2, LY75, MAP4K3, ALPK3, GCM2, LTA4H, EFNA5, PRDM1, EPHA4, KIAA1217, SNTB1, CNTNAP4, ST6GALNAC3, TMPO, MED12L, CTBP2, MBD2, NFIB, CD80, ETNK1, TLE4, RBMS3, RTN4IP1, RFX4, FAT3, SUV39H1, DLL1, NALCN, PHF19, OSBP, PML, LBH, TMEM107, RASSF3, DENND2B, SPRY4, RYR2, TSPAN5, TNKS, NCAM2, SULF2, PTPRD, PCDH19, SLC38A4, COMMD7, PAX8, RRM2, PURA, SPNS3, FGR, ZBTB8A, FRS3, NANOG, SESTD1, PAWR, TRIM2, WDFY3, SMAD6, DACH2, SALL4, CADM1, CITED4, NDUFS4, SLC28A2, LIPC, B4GALNT3, PAXIP1, REEP3, RSBN1L, TYRO3, SPRED2, INPP4B, PTPRT, CADPS, ANKRD11, CPE, ABCD3, LARP1, COMMD10, PDE1C, RBPJ, LRP1B, PLBD1, EXT1, DGKI, DST, RBM41, PARD3, NDUFA8, KLF13, LIMA1, KIF21A, MAGI1, PHF21A, PTP4A2, MORC1, NCEH1, IER2, CLEC16A, FMR1, RNF111, SEMA4B, EXOC6, ADGRD1, TRIM71, SFMBT2, ZFAND1, SAXO6, CXADR, CAPN11, SPTLC2, ZIC3, SNX10, MAPKAP1, CLCN6, PTPN14, PCDH15, ABCA4, DLGAP1, RNGTT, NHSL2, CLDN3, NFE2L2, RAI14, ID1, LGR5, SLC1A3, WNT3, CNOT6, CRYBG3, CASZ1, SPRY2, SOS1, PPM1A, NCAM1, ANKRD28, PLEKHA4, FEZF2, BECN1, KLF5, LGALS8, UBE2G1, BTBD9, RPAP3, AUTS2, PLEKHF2, HDAC4, PLEKHA1, CHCHD3, FNDC3B, SYNE1, GPT2, TXLNB, FOXJ2, ACVRL1, PDZD2, GFI1B, DNMT3A, VSTM2L, GOT2, HSPB8, ARC, THUMPD3, RANBP17, SRRM4, GRP, PDE1B, BARX2, PTPN3, ADAM19, ADCY9, RAB12, TMEM131, FOXN3, ADAMTS18, FILIP1L, TMTC1, CLDN4, F2RL1, GFPT2, ZFPM1, GTF3C6, CDKL4, REST, ARHGAP12, SLC39A14, MACF1, TMEM220, NUP42, CDH8, CSGALNACT1, CAP2, ECT2, IMPA2, SLC39A10, IGSF11, SLC25A46, ARL4D, CNTNAP2, PPP2R2B, ZRANB1, TTLL11, YES1, FAM3C, HEY1, STIM1, PUM1, MYH9, TTC8, PTPRA, SMG6, MGMT, ULK4, ALDH1A3, DLGAP2, AKAP7, PTGES, FRMPD1, FAM180A, PARP11, TNFRSF19, SGK1, RND3, PTPRG, ZBTB44, RREB1, ZFP42, TBX3, GRID1, ENTREP1, SHROOM3, HOOK2, FAM131C, GADD45A, RYBP, NDUFA12, DSP, NMNAT2, PELI1, NID2, LAMA3, ESYT3, DCLK2, GRIP1, SEPSECS, DPPA2, DGKH, RALGAPA2, TRIM7, ERC2, DOCK4, ERGIC1, GALNT17, HNRNPU, NCOA1, NRXN1, LAMA1, ANKS1B, TOR1AIP2, CHN2, CDH4, IPO11, CDKN2AIP, DIDO1, CRYZ, CRADD, GLRX5, E2F2, ZMIZ1, GTF2I, YPEL5, DLC1, RBM17, GDPD1, ZBTB20, SLC9A9, MDFI, PFKFB3, CSRNP3, NAV2, P4HA1, ADGRL3, BLNK, RNF19B, TSLIG3A, LARP7, CNTN5, ZFYVE27, NAV1, SUFU, MAP4K4, KRT8, OOEP, SIRPA, THADA, ABCC4, ATP1A1, IFNAR2, MMP2, COX6A1, ARID3B, TMEM229B, PIBF1, PSAT1, LEFTY1, TCP11L2, ACVR1, CDH13, GALK2, FMR1NB, TMEM132D, RBM27, CDKAL1, GCNT2, TMPRSS11D, CDH6, KLHL2, MYO10, EBF1, SLC5A11, LMNB1, MGAT3, PEF1, MTA3, ZMAT4, ELOVL2, TOP1, CHST15, ENAH, POLR3G, KLF3, RALGPS2, TACC2, EEA1, HSPA9, SCD5, ZBTB40, LY86, CCN2, ADGRV1, FAM167A, GNB4, USP9X, NCOA7, COX10, SEC14L1, CAMTA1, SLC31A2, LDLRAD3, SOD2, MSX2, BHLHE23, HTR3A, NPEPPS, POU6F2, SVIL, EHMT1, DYNLL2, PDZRN4, TMC7, TCF7L1, TJP1, FAT1, ATP10A, CNPY1, ROR2, ZMYM3, SFPQ, CDYL, UBE2Q1, FGFR1, TLK1, DNAJC3, KIF13A, ZFP36L1, GPATCH2, ELOVL6, ZYG11B, FAM161A, UTF1, YLPM1, EZH1, GRM7, SGCE, RAPGEF1, CTNNA1, ADCY5, ABTB3, PLCG2, CDC37L1, PPP2R5C, DARS1, PALLD, AFF1, SLC6A15, MAPT, ELMO1, PLEKHM3, SLCO5A1, TESK2, ADRA2A, NTN1, TUBA1C, FGF4, LMTK2, PTPN12, LYZL4, AOAH, DTWD2, SLCO3A1, GRAMD2B, ARIH1, DHRS7, MYO18A, HDAC9, B3GNT2, HS6ST2, SLC14A2, SESN3, SORBS1, MTHFD1L, ACCS, RAB31, CREB3L2, TNS3, FRY, MPPED2, DRAM1, DOCK7, ARHGAP10, COX7A2L, PHC1, HIPK2, RAB11FIP4, FABP6, ROR1, AHCTF1, TTC39B, UPP1, KLF7, CADPS2, SP3, KIF16B, PLXND1, THSD4, TET2, CCN1, SIX1, SLC24A2, MYO3B, DDX47, COL13A1, TANC1, GLI2, ARID1A, NT5M, HMGCR, ZBTB45, ANO6, NDST1, DOCK1, TNIK, LMO2, SRGAP2, STRAP, WAPL, SEMA5B, RFFL, NID1, SPON1, ELL2, ALDH4A1, CECR2, MUL1, CRYBA1, TRAPPC6B, MYCN, PTCH1, KLHL14, DOCK2, IMMP2L, CALM2, LRRC8B, FUT8, DDR2, LGI1, BAZ2B, SCAP, OSBPL10, TSR2, NOTCH2, TCF12, CYFIP2, ZNHIT6, C1GALT1, CNDP2, HRH2, MINPP1, TMEM117, AASDH, PLEKHH1, ASXL1, EFNB2, TIAM1, INTS4, COX4I2, N4BP1, ARHGAP17, ELF3, SEC11C, DYNC1I2, ACVR1B, ALG13, JAK2, FAM124B, ID3, ITGB3, CD9, QPRT, RPS6KA1, HAND2, HSP90AA1, SLC22A15, UGT2A3, SPOCK2, PIK3R1, MSH6, CTH, CRH, VANGL2, SOCS3, TCF7, GPC3, DMRT2, BTN2A2, PDE4D, SMARCAD1, PRKAR2A, ALG6, SLC44A3, GSTA3, NPL, RSPO2, MON2, TBL1X, GJA1, RUNX1T1, SLC2A1, PDGFRA, HNRNPR, ADIPOR2, IQGAP2, TET3, PECR, PTGFRN, GLOD5, TRAK1, PRPSAP1, BTG3, SIK1, LRIG1, RXFP1, RASA2, COL18A1, DENND5B, BCL2L1, NCOA3, RCN1, BMAL1, DOCK9, SMTNL2, MEIS1, LDB3, XPO6, RPS6KA2, MMP20, CLDN18, PPM1D, GIP, NSD1, COL4A1, AMPD1, B4GALT1, RIPK2, FOXA1, MARK3, DMRT1, DGKG, ZNF568, RELL1, KMT5B, JARID2, MICAL3, MAGI2, SFRP1, EOMES, EMX2, GTF3A, STX11, EPHA2, CYB5A, ERCC1, CHI3L1, CLTC, CHKA, PRUNE2, FSCN1, RLIM, NEUROD2, MMP9, HSPG2, CSTF3, PPP1R12A, TMEM17, SLC2A3, FTO, CD300E, PHACTR1, SLAIN2, FOXP4, AGPAT3, ABCC5, SASH1, OTX2, ESRRB, AP2M1, MZF1, SPRED1, BRD1, CORO1C, FRMD4B, ENPP3, LRP2, RAB6B, SLC29A1, FNBP1, DAPK1, BOD1, RPH3AL, TEAD1, CPNE5, PPFIBP2, PRRC1, CBFA2T2, LRRC20, ANKRD17, TM9SF4, LRRN4, MEX3B, ENOX1, ACP5, ACSS1, TRIM24, HNRNPF, PLA2G5, AKAP13, DLGAP4, SOX6, SLC17A9, EZR, PCDHGA12, DMTF1, TNRC6B, BASP1, KCNB1, SPESP1, UAP1, OSBPL8, PORCN, NR1H4, NAF1, GPBP1, LBR, NEUROG1, MRAS, GBGT1, HSD17B3, SERP2, FAM13C, PKD1L2, HOXB13, RHOU, NHLH2, PRDM14, GSC, SLC38A11, NCKAP5, ASCL1, FOXN2, PTPRK, KIF26B, WDR70, JUN, DPP6, CSNK1E, IRAK3, RNF157, TIMP3, KDM3A, WSB1, BCAS1, NIBAN2, IGF2BP1, ARID5B, DTNA, CCDC88C, PTPRN2, SATB2, PTPRE, BFSP1, SINHCAF, GALNT7, ASS1, SULF1, DENND2C, CUX1, SEH1L, ETV4, NKX6-1, ENTHD1, POU2F1, TMEM14A, TRIO, FNTB, FGFR2, ALMS1, DNASE1L3, HINT1, SNTB2, EED, PGD, SLC35F1, HMGXB4, ATF7IP, PREP, GPR37L1, DTNB, SHB, GAB1, NPAS3, SLC25A36, ZMYND8, LGR4, APBB2, MSGN1, PPP1R9A, MGST2, PWWP2A, TRIM44, SCCPDH, STAG1, DOK5, PIK3R5, AP3B2, ISX, RHOF, RADIL, SLC46A3, MGAT5B, F2R, ARL4C, SLC4A1, PPFIA1, HNF1B, GOLM1, FERMT2, NME7, TMEM144, MCTP2, IGF1, EPS8, DOCK5, TEC, HUNK, PIP5K1B, PCDH9, SAMD7, MEGF11, PPP4R4, FOXA2, SLC23A2, ARHGEF3, AEBP2, CDH23, BMF, LRIG3, TNRC18, ACTN1, ARMC9, ACSL4, THAP1, CDYL2, SMARCA2, INTS3, PRICKLE2, SMG7, DAP, STAT3, TSKU, CHGA, CRB2, NEK6, EDEM2, SLC36A3, KIFC3, YPEL2, IFT57, MAGI3, N4BP2, CD38, SORCS3, LIF, DAAM1, SERTAD2, ARID1B, KSR2, PRMT8, ADAMTS14, SNAI1, STXBP1, AAK1, NUAK1, APP, CTNND2, FAM110B, WWC2, LYPD4, CDK5R2, RTL6, GPD1L, RABGAP1L, FHIT, NOS1AP, USH2A, RIF1, DAPK2, PURG, TLE3, PMAIP1, DSE, NTRK2, CDC42EP3, TTC27, OPA1, SLCO2A1, SLC7A7, TLN2, TMEM132C, HMGA2, BCAS2, GRAMD1B, ZSWIM6, DPPA4, MSRB2, LPP, MREG, CTNNA3, ALK, GRB10, KCNK5, PALM2AKAP2, SH3PXD2A, PIM1, RPTOR, FAM168A, RHPN2, CLNK, KDM7A, MYH11, PKIA, SOD1, RNF182, RBM47, SLC10A7, DLGAP3, SEMA6D, CCND3, ABRA, SIPA1L3, ALPL, NTM, TET1, XBP1, AMOTL2, IL17RD, ADO, BACH1, CHST3, RCL1, SP8, PIK3CB, VANGL1, NEDD4, CDH5, SLC22A23, AP1M1, RFTN2, RDM1, HPGD, RIMS1, TBXAS1, DUSP4, PCCB, CACNA2D3, STX8, CDR2, ZDHHC17, NSF, PDLIM1, BMP2K, CSRP1, G3BP2, ZBTB16, NUBPL, SLC17A8, UST, ATP13A4, POLR1D, CASQ2, B3GNT7, BMP2, ITGA6, UBAP2, ROBO1, FOXO1, VTI1A, PGAP1, SALL1, WDR41, TJP2, GABRP, VPS41, RIT2, STING1, ANXA6, SLC35B4, MKRN1, GRIK3, JAG1, PREX2, EXOC6B, RERG, KLF4, TPD52, CMKLR2, CLMN, GUCY2D, ARK2C, TSC22D1, SORCS1, MANBA, CDH2, EGF, PARD3B, DMD, IQGAP1, SPP1, RAB40C, POLR3B, TRMT2B, LOXL1, MESD, WASF2, TNS1, ITGA9, PAFAH1B1, FAM81A, SACS, HS6ST1, SCRT2, GFOD1, CACNG7, TPM3, KCNMA1, KDM2A, XCL1, RHOJ, SEC62, STMN1, BRD4, FOXI3, MOAP1, ANPEP, MSI2, FGD4, NXNL2, AGPS, FBLIM1, TMEM45B, CPVL, TGIF1, PARD6G, LHX5, LEFTY2, ETV5, AKR1D1, SMAD7, PRKN, RBMS1, PLEKHG1, F11R, MYH13, CALCOCO2, MYOF, ACADL, SOX9, CPT1A, TFRC, SHF, LEKR1, SUZ12, NRXN3, NKAIN1, EIF4EBP1, XPNPEP2, RIMS2, FRMD4A, TMEM135, CDH1, SLC15A1, HMGN2, S1PR2, GADD45G, NOP58, FOXP1, PREX1, RIOK1, SLIT3, MYBL2, PTMA, PAM, CCDC6, CUEDC1, ADAMTS8, ADAM12, SGMS1, CHD7, CSMD1, GRIK4, KIF2C, TBC1D8, AP3S2, CHD9, GTF2A1, ADGRA3, FKBP15, SLC24A3, G2E3, GPR39, NOTUM, RRN3, GREB1L, KLF9, NUDT4, DNASE1, ZNF148, NEDD4L, SPINK2, DSC2, LAPTM4A, GK5, CORIN, SYK, OLIG3, RPS6KA5, PCDH1, MANBAL, SERINC5, ARL15, CACNA2D1, C1QTNF3, PMS1, UCK2, RERE, CDK6, CEP68, THBS2, TBXT, VWA5B1, PCDHGA6, BRPF3, GJC1, RNF168, SOX13, SATB1, ATP2B2, PYCR2, MYO1E, PRMT9, RALB, ADK, ZSCAN10, SLC25A16, STK33, EPHB1, LY6E, ACSL5, PRICKLE1, PLXDC1, HIVEP2, HOXA1, SYNPO, PRKCH, HYCC2, EPS15L1, GCLC, TNR, OVOL2, SMC2, NFAT5, HAS2, ETV6, L3MBTL3, CHD6, CCDC38, APOE, LPAR4, TRIM33, SCHIP1, DCBLD1, GLDC, MTDH, MTUS2, MACROH2A2
Column: supp_29.12.1239_Table_S4.xlsx-Gata6_vs_O4_S2_Nanog_K4_Esrrb-Unnamed_8
Caption: Supplemental Material

Paper: PMC4495396 (part 1 of 2)
